Paper: PMC11442384 (part 2 of 2)
Source: Rummagene, which extracts columns of genes from supplementary tables. Genes are given as human symbols even where the study used another organism, and not in the table's order.

Column: DataSheet1.XLSX-Table_S7-Gene_name
Genes (665): PPP1R9B, COX6B1, ACOT7, PRAF2, ABLIM2, PLXNB1, GABRA1, PTCD3, CBR1, DYNC1I1, ITGB5, AHCYL1, CABP1, ESD, SLC25A3, NDUFA10, PSMB8, EVL, PPFIA2, ARL15, TALDO1, NDUFS3, PGM3, RAB3B, GRHPR, CRBN, PLSCR4, CMBL, UPF2, DOCK3, RHOA, ATP6V1G2, SNRNP70, CAPS, NDUFA6, NDUFC2, GRIN2A, IMMT, RASA2, NDUFS4, RHEB, NCOA5, DOCK4, PRKAR1A, MAOB, MDH2, MRPL37, LARP1, STIP1, LTN1, MDK, MLIP, ACIN1, RUVBL2, CFDP1, PPP5C, TMEM65, DKK3, IGSF9B, CHML, HNRNPK, PURG, GK, ITGB1, NAGK, CYRIA, ROGDI, TNPO3, NRN1, KIAA1549, NECAB1, PI4KA, MAPK3, CACNB1, PLIN3, HOMER1, ARFGEF1, PDZD2, GNA11, PDLIM3, SMPD3, LDHB, LGI4, OTUB1, SRSF2, TMX3, CYFIP2, PSMA2, NDUFV2, ADCY1, CAMSAP1, MAP2K6, CLDN10, LRTM2, NSDHL, UPF1, GSK3B, PAF1, EFTUD2, ARMC8, LIMK1, NRIP2, DGKI, NCKAP1, SYN2, HRAS, GPR158, KIAA1549L, GSK3A, FAHD1, FUBP3, SGIP1, CDC42, CYBRD1, NDUFS7, LMNB2, EFR3B, LPCAT2, NGEF, ISOC1, GABRB2, NDUFV1, UNC119B, ACTN4, PDLIM5, IQSEC3, MTX2, DGKG, BAG3, LLGL1, NEK7, PDHB, NDUFA2, PIP5K1C, SRSF3, MAP2, ANKRD24, LGALS1, DDX1, SLC5A3, ADD3, ASPNAT, SRPK2, CPNE3, HMOX2, ATP1B1, NFASC, RANBP2, RGS6, CORO1A, SRSF1, TRIO, NUAK1, HECTD1, MTOR, ECE1, GPHN, NEGR1, SLC4A8, RPS6KA5, NDUFB9, STRN4, VAC14, DLGAP4, COX4I1, AHNAK, PPFIA3, CPNE4, NDUFAF7, COTL1, CDH8, CPEB4, SCAMP5, ZDHHC5, G3BP1, CBX1, SQSTM1, RPL24, VIM, PCM1, ARHGEF6, GLRX3, WDR7, NDUFB1, NDUFS8, CYC1, SNRPA, MAST1, ISCA1, R3HDM2, CDKN1B, PSAT1, CD44, KALRN, SAFB, GNL1, DLGAP2, PAK1, RTCB, NDUFB5, NDUFA3, ITGAX, IDH1, NDUFB8, NPEPPS, HTATSF1, DCPS, SOD1, RASGRF1, ATCAY, ALDOC, SF3B3, AMPD2, SFXN1, ZNF638, ANKFY1, NWD2, BTBD8, EEA1, SKP1, PHYHD1, ROCK2, NECAP1, CDH20, GLRX5, SFT2D2, RIMBP2, NCALD, S100A4, CAPRIN1, SESTD1, RAB35, SH3GLB2, RPH3A, MAP2K4, GAS7, UQCRC1, ANO6, CALCOCO1, CYGB, RASAL2, CAPG, MACROD1, TRIM36, ADH5, ACSL4, STAG2, SCPEP1, NDUFB7, PLEKHA7, HK1, PRKAB2, TMEM63C, ATP1A2, AHCYL2, DNAJC8, SAFB2, GRIN1, GNB5, PLXDC2, CAMKK2, DHX15, LMTK1, USP14, VDAC1, ISLR2, PPP3CA, CUL5, HPCA, DMXL2, PPP2CA, NF1, CEP170B, TMEM126A, OSBP2, AAMP, GNG12, PPP2R5E, PPP2R1A, FBXL16, PRRT2, LPCAT1, AQP4, HNRNPC, IPO5, LMNA, EIF4A3, TMED10, MOBP, PPP1CA, PLEC, MGST3, SZRD1, COA1, UNC13C, NAA15, MSN, TPR, ACAP3, CAMK4, MAP2K2, STX1B, SLC25A11, RAD21, SLIRP, NUDC, LUC7L3, GJA1, PPIA, ATP1A3, ANKRD18A, TRAPPC4, EZR, GNA13, LRRC57, PRDX2, DDB1, ATAD1, SERPINE2, LRPPRC, SRRT, SCRN1, CRTAC1, CDC42BPB, ACTR3B, ECI2, PGM2, KPNA4, SRGAP2, WFS1, AGAP2, MRPL47, CSNK1E, PADI2, CSDC2, S100A6, LRRTM3, SH2D5, PPP1R9A, NDUFC1, TRHDE, PMM1, MGLL, KIF5A, SMC3, COA7, NXF1, ATP1A1, GMPR, FBXL20, DTYMK, ATP6V1A, BOLA2, MT-ND5, NDUFA7, MAPK1, STAM, ACO2, PRDX3, OPA1, UGP2, IRGQ, FBL, ARVCF, TMEM245, PBXIP1, DAGLA, PDHA1, SDC2, PRDX6, GPRC5B, GSTA4, ATP2B1, ACOX1, RAB15, TLN2, DTNA, PRP4K, ENO1, NUMBL, NDRG2, ICA1, KIF5C, PPM1H, SMARCE1, VPS25, FAM162A, VPS39, MRPL15, VCAN, WDR1, AFG3L2, VAMP3, G6PD, RBM4, GFRA2, API5, PPP2CB, COX5A, NDUFA13, ETF1, TLN1, MECP2, SMC1A, RPE, EXD2, SCN2B, ITPKB, AIDA, GBE1, EVI5L, ACYP2, ANKS1B, TSLIG3B, LIMS1, NDUFA8, DDAH2, MAPT, IKBKB, AKR7A2, CLTC, PRRT1, ABCA2, RANBP6, PABPN1, GFAP, CYBB, PRDX1, AK1, HOMER2, STX1A, CAPN1, CAPN2, TPPP3, ITGB4, PLCD1, GCLM, NDUFS2, RAB23, KCNN3, NDUFB3, CASKIN1, LIMA1, GPC4, DDX17, STAT3, GRM2, BSN, SRSF10, CYRIB, ILF2, ATP6V0D1, PTRHD1, TMEM132B, OLFM2, UBE2I, SLC25A4, DHX9, CUL3, LIN7C, IMPDH2, SIPA1L1, TIMM13, PGAM2, KIAA1191, RAB3A, RNF40, NDUFA9, ERLIN2, GTF2I, HSPB1, ARHGEF17, ICAM1, SAP18, SYNM, ADI1, DLD, PREP, RAB18, EEF1A1, SDHA, MAST3, NPM1, ACTN2, ENTPD2, PJA2, SHD, UQCRB, PDHX, ANXA1, NDUFB6, RAB3GAP2, DCX, DNAJB4, BAALC, MICU3, SLC25A5, CCDC127, DLGAP1, C12orf57, TARS1, NDUFS1, C9orf78, VWA5A, MTMR9, OGDH, GNG3, SPG7, PI4K2A, TKT, SMARCC2, MTMR7, ANP32A, TXNRD1, ENSA, SLC6A9, FHL1, NOS1, SWAP70, FNTA, PHAF1, HSPB8, DLAT, LINGO1, TTC7B, RGS7, UNC13A, AP3B2, SNTA1, ALAD, DNAJB11, HNRNPA2B1, AKR1B1, HDGF, FABP7, ITGA7, FN3K, PAFAH1B3, KBTBD6, DNAJA1, DBI, PITPNA, CCDC93, SYVN1, UQCRFS1, UPF3B, CD47, GRIA2, RTN3, AIFM1, RCC2, SMARCA1, ITGA6, B4GAT1, ARFGAP1, FBXO41, BUB3, PHYHIP, ARHGEF10, NRAS, ACAD9, PEA15, ECHS1, RBBP4, DLG3, ATL1, HLA-DRA, ATG9A, SYNPO, CTNNA3, PLCB1, ATP2A2, PACSIN1, TMEM43, DIRAS1, COXFA4, DEK, SLITRK1, UGT8, MRPS9, PITHD1, ABR, TERF2, IGFBP5, TUFM, IQGAP1, ASTN1, DDX6, GABRG2, CNTN3, SNRPD3, DIRAS2, PCSK1, TERF2IP, OLFM1, SLC9A1, PARP1, SRSF4, GRIN2B, CBX5, ITGAV, FAM120C, RAC1, GAD2, NDUFB4, SHISA7, CROCC, MT-ND3, CLCN4, TMEM38A, SUCLG1, SST, DNAJC6, TSPAN7, GBF1, CAPNS1, ARF5, CHD4, RPS6KA2, AVL9, CADM1, DLGAP3, CHGA, LMTK2, HPCAL1, RNMT, SH3BGRL, CSK, DNASE2, NUDT5, UQCRC2, ITGB2, SGTB, IRAG1, PDS5B, SHANK2, SV2B, SMAD4, CTNNA1, PCLO, COX7C, GYG2, GPM6B, RAPGEF4, MAP3K5, EPHX4, APPL2, MTX3, VTI1A, KCNMA1, TTC33, UTRN, NDUFS5, PARVA, NDUFB11, WDR82, C4B, SPON1, GAPDH, RTN1, ADAM11, CDC50A, RAB2A, LANCL2, AP2A1

Column: DataSheet1.XLSX-Table_S9-Gene_name
Genes (554): ROGDI, TERF2, CRYL1, RAB11FIP2, SDHA, PEA15, TSLIG3B, UTRN, PANX1, STAT1, ARFGEF1, RPL36A, DHX15, SMARCC2, PTRHD1, GYG2, UGP2, NDUFA9, TMEM63C, MAP3K5, CUL3, PGLS, HDGF, SQSTM1, HNRNPA2B1, PCLO, PRDX6, ACVR1B, VTI1A, NDUFAF7, IARS1, MAP2K4, ADCY1, CADM2, SCO2, STAM, HSPB1, ATP1A1, EPRS1, RBM4, HSPB6, ADAM11, NRN1, TUFM, SEC63, RBBP4, SYT7, CHD4, RIMBP2, TLN1, TIMM13, PRKAB2, OXA1L, TTYH1, RPS6KA2, SLC25A6, SUCLG1, KALRN, ATP1A3, TM7SF2, SHISA7, CYGB, MGST3, TESPA1, NDUFV2, SFT2D2, ATL1, THNSL1, OLFM1, TTC7B, VGF, PBXIP1, ATP1B1, AHCYL1, EDF1, PRKCE, R3HDM2, SUCLA2, ITGAV, NDUFS6, KCNMA1, UPF2, VAC14, WDR7, SLC25A4, AMPD2, NDRG2, GNG12, PICK1, RNF20, RPS6KA5, PSAT1, NOPCHAP1, HMOX2, KIF5A, DLG4, RAB3GAP2, BCKDHB, PLCL2, DLGAP3, TMCC2, UQCRB, TXNRD1, NUDC, MFN2, PPM1H, PSMA2, PRDX3, HPCA, ANKS1B, AVL9, KCNN3, CD44, SHANK2, HDAC2, EPHX4, NUDT5, PLXNB1, IQGAP1, ACIN1, NDUFA2, S100B, NDUFB3, ANP32A, AP2A2, NDUFA6, NHLRC2, MTOR, NECAP1, SAP18, STIP1, NDUFA3, FBXL16, DLAT, ATAD1, EIF4A3, SRSF4, DDX6, NPTX2, NDUFB1, PPFIA3, GFRA2, ATG9A, PLEC, MTAP, ISOC1, SGIP1, CLPTM1, NXF1, PAFAH1B3, ROCK1, SLC39A10, PPP2R1A, RPL18A, NPM1, HMGCS1, SOD1, UQCRH, DIRAS1, SLC2A3, CDKN1B, SAFB, WDR82, DLD, CSDC2, PHAF1, TRIO, SESTD1, PI4K2A, WFS1, PPEF1, HNRNPF, MRPL37, AHNAK, MRPL15, RTN1, SPAST, EFR3B, ARHGEF2, API5, MRPS6, SRSF10, PLXNA1, AP3M2, CBX5, NDUFB6, CDH8, FHL1, BLVRA, NDUFS4, ACAD9, EFTUD2, UPF1, TSPAN7, GFAP, KATNAL1, NPEPPS, CACNG3, SLC5A3, IGFBP5, PRMT8, SMC3, SRSF2, DKK3, SLIRP, ANXA4, MAPK3, UQCRC2, RTCB, NDUFA7, CSNK1E, FABP7, DOCK4, B4GAT1, SWAP70, MTMR9, SPG7, MAGI1, SLC25A3, SERPINE2, DHRS7B, CSK, MDH2, UQCRC1, IDH1, LIMK1, SNRPD3, CLCN3, OLFM3, GALK1, ECI2, ADD2, SCAI, FRS2, CTNNA1, MTMR7, KPNA4, EHD1, CCDC6, BAG3, NDUFB8, LUC7L3, RGS7, COX4I1, ISLR2, DLGAP4, PGD, MRPS9, SCN2B, TPR, PALM3, MAP2K6, SLC25A5, SLC9A1, GSTA4, HTATSF1, MAPK1, NCKAP1, SMARCE1, BRSK1, KIAA1549, CCDC124, RBBP7, SYNPO, NAPG, CPEB4, CSDE1, UBE2I, ADI1, TAOK2, MRPL47, SYVN1, UQCRFS1, LRPPRC, UPF3B, NF1, SDC2, LLGL1, AK1, AHCYL2, NDUFA10, CASKIN1, PPFIA2, PAK1, YES1, PLCD3, HNRNPC, HNRNPK, DCPS, SNRPA, NDUFS7, GNA13, PDHA1, CHGA, SAFB2, HOMER1, STX1A, PIP5K1C, NDUFB7, GRIN1, RASAL2, SV2B, SLC25A27, CSRP1, CDC50A, ATP2B1, ARRB1, CAMK4, IMMT, DBI, AGAP2, VPS25, RNF40, NAGK, PDCD6, CYC1, TJP2, UNC13A, C1orf198, HMGN5, MTX2, PADI2, DGKG, BCAP29, SMAD4, TMEM132B, MBNL1, ITPKB, ALPL, ATP2A2, MSN, NPC2, GRIA2, KIAA1549L, GSK3B, BUB3, PACSIN1, NNT, TTC33, POLDIP3, NDUFS8, ATP6V1A, PRP4K, BLTP1, ABR, ACADSB, PHGDH, SFXN1, PLCD1, CLTC, DLGAP2, DLG3, HRAS, SLC25A11, LRRC73, PGAM2, NAT14, DNAJB11, PDHB, HMGN3, SH3GL1, SGTB, AP2A1, DDX17, SMAP1, GABRA1, SH3GLB2, ASTN1, PDLIM5, PLCB1, SNX14, PSMA3, PITHD1, PDK3, AIFM1, SNRNP70, CPNE3, NDUFC2, HSPB8, PAF1, ITGB1, GRM3, WARS1, LIMS1, PARP1, DGKI, CFDP1, MECP2, SLC25A46, WDR1, ICA1, DNAJC6, BSN, TIMM44, GPC4, ILF2, NDUFA13, DHX9, PRDX1, GNAI1, TIMM8B, FAHD1, ANO6, SYT12, LRRC57, GK, ACOX1, RANGAP1, HPCAL1, CAP2, GTF2I, SF3B3, CAPS, LMNA, SRRT, NDUFA8, NUP155, HECTD1, CLDN10, ZC3H15, RCC2, SMARCA1, CYFIP2, NDUFV1, RAB2A, CD109, CDC42, GPR158, ITPR2, EEF1A1, GMPR, THY1, CYCS, COX5B, GSK3A, C9orf78, ENO1, PSMA1, FBXO41, NDUFB5, CAMSAP1, PSMA7, PPP2R5E, MCU, AP3D1, TMX1, NDUFB11, CORO1A, AAMP, PDHX, COX5A, CBX1, NDUFS2, FNTA, COX6B1, ALDOC, SLC1A2, AIDA, TRMT10C, AFG3L2, CPSF1, VWF, LUC7L, DNAJC8, TMEM245, SIPA1L1, GRIA3, ROCK2, PLIN3, PPP5C, CAPN2, DDX1, CLU, CDH20, ERLIN2, PTBP1, ANP32B, SHISA4, CYRIA, HK1, DEK, DMXL2, ATP6V1G2, SKP1, BAALC, ILKAP, NUMBL, ACO2, PDS5B, NSDHL, ZNF638, NDUFS1, GRIN2B, CDH10, COTL1, NDUFB9, AP3B2, RPL24, OTUB1, TMED10, CACNB1, ICAM1, PPP1R9B, SRSF1, RPS8, NDUFS3, DNAJA1, PARVA, GBF1, PSMC5, SRSF3, NDUFS5, CAPRIN1, GNB5, ANXA1, PLXNA4, SCRN1, LMNB2, DDAH2, EZR, MICU3, RAE1, PI4KA, RPH3A, SYNGR3, ASAP1, WSB2, ITPA, TMX3, ATP1A2, NCOA5, FBL, LINGO1, UQCRQ, SYNGAP1, FASTKD4, PTCD3, S100A6, NDUFB4, ANKFY1, RANBP2, NEK7, HEBP2, DLGAP1, GLRX5, SEC22B, COX7C, MRPL2, BBOX1, RAPGEF4, PTK2B, PABPN1, PCYOX1L, LANCL2
